Paper: PMC7358039
Source: Rummagene, which extracts columns of genes from supplementary tables. Genes are given as human symbols even where the study used another organism, and not in the table's order.

Column: v1.xml-Table_1-Genes
Genes (7): CBS, FBN1, HBB, HTRA1, NF1, NOTCH3, TREX1

Column: v1.xml-Table_2-Genes
Genes (12): ABCC1, ABO, ALDH2, CELSR1, FOXF2, HDAC9, MMP12, NINJ2, PITX2, PRKCH, TSPAN2, ZFHX3
